Paper: PMC6151421
Source: Rummagene, which extracts columns of genes from supplementary tables. Genes are given as human symbols even where the study used another organism, and not in the table's order.

Column: molecules-22-01571.nxml--Targets
Caption: these cases, a multi-target approach might be required to achieve optimal therapeutic benefit [36]. **Table 1**  Fungal components with best theoretical affinities (G-score) against multi-anticancer targetsc-MetVEGFR2PDK1MEK1EGFRAurora A kinaseERK1
Genes (6): EGFR, KDR, MAP2K1, MAPK3, MET, PDK1
